Paper: PMC11761135
Gene lists read by software from the paper's tables and supplementary files (Rummagene). Names were converted to human gene symbols, whatever the organism studied; row order is not kept.

Column: media-1.pdf-0-Protein
Genes (36): ADORA2A, AVPR1B, HTR2B, NPFFR1, ADORA1, CCKAR, ADRA1A, PTGIR, ADRB1, ADRB3, HTR2A, OXTR, AVPR2, TAAR1, HTR2C, HTR1F, NPFFR2, GPR39, DRD5, HTR1E, NMUR1, DRD1, TRHR, HTR1D, AVPR1A, ADRA1D, HTR1B, GPR26, NMBR, GRPR, NTSR1, PTGER4, HTR7, ADRA1B, OPN4, ADRB2

Column: media-1.pdf-1-GPR61
Genes (40): GPR88, GPR85, NTSR2, PRLHR, CCKBR, GPR176, PTGER2, BRS3, HCRTR1, KISS1R, NPSR1, GNRHR, CNR2, HTR6, PTGER1, LPAR3, GHSR, GPR21, S1PR5, PTGER3, QRFPR, GPR63, GPR27, FFAR4, S1PR1, HTR4, GPR78, GPR22, GPR173, GPR45, HCRTR2, RXFP3, CNR1, GPR119, MCHR2, HTR5A, GPR135, GPR52, GPR19, GPR161

Column: media-1.pdf-2-Protein
Genes (28): AVPR2, ADRB3, HTR4, ADORA1, ADRA1D, HTR6, HTR1D, ADRA1A, HTR2B, GNRHR, PTGER2, AVPR1B, HTR1E, CCKAR, ADRA1B, DRD5, PTGER1, ADRB2, HTR1B, AVPR1A, HTR2C, OXTR, DRD1, HTR2A, PTGIR, ADORA2A, PTGER4, MCHR2

Column: media-1.pdf-3-GPR85
Genes (30): CNR1, GPR52, S1PR1, GPR27, GPR45, BRS3, GRPR, PRLHR, CNR2, GPR162, TRHR, GPR21, GPR61, LPAR3, HTR7, HCRTR2, FFAR4, GPR173, NMUR1, NPFFR2, GPR161, RXFP3, HTR1F, GPR19, HCRTR1, NTSR1, NTSR2, GPR39, NMBR, GPR176

Column: media-1.pdf-4-MC3R
Genes (18): HTR5A, GPR88, NPSR1, OPN4, KISS1R, GPR26, PTGER3, TAAR1, GPR62, GPR135, GHSR, S1PR5, GPR63, QRFPR, CCKBR, GPR119, NPFFR1, GPR78

Column: media-1.pdf-5-Protein
Genes (40): DRD1, PTGER1, GPR61, HCRTR1, PTGER4, ADRB3, HTR1D, HCRTR2, PTGIR, HTR6, MCHR2, CCKAR, HTR2A, HTR1B, S1PR1, PTGER2, ADORA2A, DRD5, HTR4, HTR2B, ADRB2, OXTR, ADRA1A, HTR1E, ADORA1, ADRA1B, AVPR2, FFAR4, ADRB1, BRS3, CNR2, GPR85, AVPR1B, ADRA1D, GPR39, AVPR1A, GNRHR, GPR161, HTR2C, HTR1F

Column: media-1.pdf-6-NMBR
Genes (42): TRHR, NTSR2, GPR78, TAAR1, QRFPR, GPR27, OPN4, PTGER3, S1PR5, ATAD3C, GPR45, GPR19, MC3R, NPFFR1, GPR173, NMUR1, GPR135, GPR88, GPR62, GPR52, KISS1R, GPR22, PRLHR, LPAR3, HTR5A, GHSR, GRPR, RXFP3, GPR176, GPR21, NPFFR2, GPR63, GPR119, HTR7, GPR162, PEX6, CCKBR, PEX1, NTSR1, GPR26, NPSR1, CNR1

Column: media-1.pdf-7-BCS1L
Genes (42): AFG2B, AFG3L2, PSMC2, ABCC2, DRC11, FIGNL1, KATNAL2, NVL, ABCC8, LONP1, PSMC4, TRIP13, PSMC6, PSMC5, ATAD3B, RFC5, PSMC3, YME1L1, RFC1, VPS4A, LONP2, RFC4, KATNA1, VPS4B, NSF, AFG2A, ABCA4, KATNAL1, DRC11L, ATAD2, WRNIP1, RFC2, ATAD2B, ORC1, FIGNL2, SPAST, PSMC1, ATAD3A, FIGN, SPG7, VCP, ABCD1

Column: media-1.pdf-8-ABCB4
Genes (42): ABCA10, ABCB8, ABCD3, ABCG8, ABCE1, ABCA2, ABCC9, ITGB4, TAP1, ABCA8, ABCF3, ABCA7, ABCG1, ABCB11, ABCB1, ABCG2, ABCC11, ABCC1, ABCA1, ABCA5, ABCD4, ABCD2, ABCG4, ABCF2, ABCC10, TAP2, ABCA12, ABCF1, CFTR, ABCC4, ABCB7, ABCB6, ABCC5, ABCC6, ABCB10, ABCB5, ABCC12, ABCA9, ABCB9, ABCA3, ABCC3, ABCG5

Column: media-1.pdf-9-MYBPC3
Genes (42): PTPRF, IGDCC4, MYBPHL, EPHB2, SDK2, SLC25A19, MYOM2, SLC25A30, PTPRS, TEK, TIE1, FNDC3B, PTPRB, ROBO1, CHL1, PTPRD, NRCAM, NFASC, SLC25A22, SLC25A5, FNDC3A, SLC25A4, PRTG, SLC25A20, IGFN1, FNDC5, IGDCC3, PTPRQ, DSCAM, CNTN2, SLC25A6, CNTFR, NEO1, FNDC1, NCAM2, MYOM1, CNTN5, SLC25A14, TTN, DCC, SLC25A36, SLC25A29

Column: media-1.pdf-10-UCP3
Genes (42): SLC25A21, SLC25A16, SLC25A28, CHD4, SLC25A24, SHPRH, SUPV3L1, SLC25A42, SLC25A1, HLTF, SLC25A10, SMARCA1, RECQL, CHD1, TTF2, SLC25A18, SLC25A38, RAD54L, EIF4A1, SLC25A27, UCP1, DDX3X, SMARCA2, SLC25A11, BLM, SLC25A15, DDX59, DDX46, SMARCA5, CHD9, EIF4A2, SLC25A33, CHD2, CHD3, CHD8, WRN, SLC25A31, SLC25A32, SMARCA4, SLC25A23, ERCC6, SLC25A37

Column: media-1.pdf-11-BTAF1
Genes (42): DDX1, DDX5, CHD1L, DDX19B, DDX28, CHD5, RAD54L2, EIF4A3, DDX39B, ERCC6L2, DDX47, DHX34, ASCC3, DDX27, ERCC6L, DDX10, DDX23, DDX20, DDX24, SMARCAL1, DDX21, RECQL4, DDX25, CHD7, DDX43, DDX3Y, DDX6, DDX19A, INO80, HELLS, DDX41, EP400, RECQL5, DDX18, DDX39A, RIGI, SRCAP, DDX17, DDX52, DDX49, SMARCAD1, RAD54B

Column: media-1.pdf-12-DDX55
Genes (11): IFIH1, DDX51, DDX50, CHD6, DICER1, DDX42, DDX54, ZRANB3, DDX53, FANCM, DDX4
